Paper: PMC7163642
Gene lists read by software from the paper's tables and supplementary files (Rummagene). Names were converted to human gene symbols, whatever the organism studied; row order is not kept.

Column: ELPS-36-1596-s004.doc-0-Gene
Genes (23): ALDOC, API5, CCL4, DDX1, DDX42, EIF4EBP1, EIF6, GAPDH, HK1, IFIT5, ILF2, ILF3, KIN, NOP56, NPLOC4, PAICS, PRDX4, RPS20, SCP2, STAT1, TNFAIP1, TTLL12, VDAC3

Column: ELPS-36-1596.nxml--Gene
Genes (55): ALDOC, API5, AQP1, BDH1, CAV1, CCL4, COL1A1, COL1A2, COL6A1, COL6A2, CUL4B, DBN1, DDX1, DDX42, DERL1, EIF4EBP1, EIF6, EML4, FN1, HADH, HK1, IFIT5, ILF2, ILF3, KIN, MDH2, MESD, NDUFB10, NOP56, NPLOC4, NPM1, P4HB, PAICS, PM20D1, PNN, PPIA, PRDX4, PSMB3, RBMX, RPL18A, RPL27, RPL5, RPS20, SCP2, SLC2A11, SLC35B2, SREK1, SRSF1, STAT1, TNFAIP1, TTLL12, UCHL3, VDAC3, VIM, XRCC6
